Gene lists read by software from the paper's tables and supplementary files (Rummagene). Names were converted to human gene symbols, whatever the organism studied; row order is not kept.

Genes (8): ACTB, COL3A1, FN1, MMP2, SERPINE1, TGFB1, TIMP1, VCAM1
Column: v1.xml-Table_2-Unnamed_0

Paper: PMC6230500
